Paper: PMC12506024
Gene lists read by software from the paper's tables and supplementary files (Rummagene). Names were converted to human gene symbols, whatever the organism studied; row order is not kept.

Column: 12903_2025_6911_MOESM1_ESM.docx-3-Gene_symbol
Genes (8): ELF4 FOXM1 FSCN1 LAMC2 MICAL2 MYBL2 TK1 TPX2
